Gene lists read by software from the paper's tables and supplementary files (Rummagene). Names were converted to human gene symbols, whatever the organism studied; row order is not kept.

Genes (10): SORT1, TAGLN2, RPL31, SLC38A1, CNOT4, RPLP0, HINT1, HEATR1, LDHB, ACP1
Column: 41467_2026_68999_MOESM1_ESM.pdf-3-Unnamed_0

Genes (9): RHEB, SNRPD3, ATP5MF, DGUOK, FBL, SCARB2, SRGAP2, PDE6D, LAMTOR3
Column: 41467_2026_68999_MOESM1_ESM.pdf-4-Unnamed_0

Genes (42): PRKACA, HCK, CLK2, PLK1, HIPK1, TEC, FGR, CDK5, SGK1, CDK9, TXK, BMX, MAPK9, LCK, MAP3K8, ITK, ATM, NEK1, LYN, AKT1, LATS2, PTK6, MAPK10, PAK1, STK38L, SRRM1, TLK2, MTOR, BLK, CSNK2A2, GSK3A, FYN, CSNK2A1, BTK, CSNK1A1, STK38, SGK2, PRKDC, YES1, RPS6KA1, EGFR, CLK3
Column: 41467_2026_68999_MOESM4_ESM.xlsx-Figure_5d-Unnamed_1

Genes (2041): CLK2, SLC16A3, NET1, FAM117B, URB1, SRSF1, TBC1D10A, SEMA4B, CCNH, MTMR1, PGRMC2, ANLN, SCML2, YRDC, LSM14A, RGPD1, TPD52L1, KCTD3, SYTL5, GEM, DLGAP5, AMOTL2, NOM1, PSMD2, NOL3, PPP1R13B, NSD1, BCL9, HNRNPA3, RPS10, RHBDF2, ADGRG1, DDX23, TSC2, SRF, RABEP1, AHDC1, BUB1, LIN9, ZNF185, IBTK, PCM1, TRA2B, ARHGEF12, TTF1, UPF3B, ARHGAP21, CEP72, KDM3A, EARS2, TRIM11, RAB31, SCAF11, RTKN, PDCD4, CPD, CENPF, CENPT, LRRFIP2, RGL2, CCAR2, GPSM2, EIF3A, ENO1, PDZD8, ARHGAP35, DDX55, SMG9, KIF1C, UCKL1, PRKAB2, MFF, ZBTB7B, EMD, BAIAP2, FCHO1, ICE1, ARHGAP23, MAP2, DDX20, NUMBL, ZC3H13, OSTF1, SLC35H1, CDT1, KMT5A, RRAD, CENPU, SNAP23, PPP1CA, ARHGEF16, PTPN2, UBXN7, NUP35, HPRT1, COIL, TERF2, MARK2, UTP18, SETDB1, TJAP1, BLM, TKTL2, TAOK1, DLGAP4, USP28, KIF14, DTX3L, MAPKBP1, SNTB2, RNPEP, BCL2L12, RETREG3, TACC2, RRN3, PACS1, CDK7, DUT, STIM2, TRIP10, DPF2, TOP2B, KDM1B, EXOC1, TOE1, MTMR6, ESS2, ATG9A, KLC3, CTPS2, NAF1, FAM110A, UBE2J1, TRA2A, CUL4B, NT5C2, DNAJC6, HMGB2, MTFR1L, TSSC4, PLEKHM2, LAMTOR1, BRD9, TP53BP1, NUMB, HNRNPK, CSNK1D, ZBTB7A, WDR20, ASPSCR1, SLAIN2, TPRN, MFAP1, UTP3, RGS14, USP20, ITGB6, EPN1, ZNF793, ASAP1, PABIR2, DDX47, CAMK2A, POLA2, USP6NL, CDS2, HIRIP3, RGS3, CHAF1B, DNPH1, CLN3, SETX, BABAM1, CRYBG3, GGT7, CDCA5, EIF3J, LSR, VCF1, NFATC4, TBC1D4, NELFB, MAP7D1, WWTR1, DDX3Y, INCENP, MUS81, EIF3C, CDC23, BMP2K, MRGBP, ZDHHC18, CFAP97, LRCH3, PWP1, RABL6, HSF1, CFDP1, RIOK1, HUWE1, FAM120A, NFX1, UTP14A, ARHGAP12, KIAA1671, NCAPD3, PNN, VPS26A, CCNF, CEP170B, GTF3C4, ARHGAP5, DHX29, SACK1G, AGAP1, EXOC2, USO1, MID1, EPS8, MARVELD2, CNOT2, ZNF280D, DCP1B, DYNC1H1, CAP1, RIF1, TMSB4X, NFIB, ZCCHC8, DONSON, BAG2, MTCL2, KCTD2, CLASRP, ARHGEF7, NASP, TROAP, ARHGEF1, CHORDC1, TAB1, PIEZO1, PCIF1, CBX5, TNK1, ARHGAP20, MNAT1, KIF2C, TACC1, SCRIB, RPP25, OTUD4, PPP1R18, SCYL1, OSBPL8, POM121C, WDR33, NSRP1, FLII, RBBP7, EEF1B2, TRPT1, ERF, MATR3, CENPB, GTSE1, PHACTR2, UNC45A, RPS17, KRI1, SMARCC1, PRKCD, SSB, NCOA5, CSNK2B, GRAMD2B, LATS1, NEK4, CXXC1, PHF6, ENSA, RBM14, EIF5, MLLT6, POLD3, CAMK2G, SLK, POLDIP3, BCL7C, EIF4B, MAPKAP1, STK3, MCM6, TSC22D3, SLC4A4, RALBP1, ARHGAP29, GPALPP1, HNRNPUL1, NOP14, GTF3C2, SETD2, IQSEC1, IRF2BPL, TMCC3, MYCBP2, KDM2A, SF3A1, ACSS2, RAD50, SH3KBP1, RPS2, DNMT1, LBR, CEP43, IRF2BP2, TMEM245, MYO18A, BRPF1, PKN2, TRAFD1, ATXN1L, BAG4, CAD, SRP72, NCOA3, PITPNM2, DPYD, RSF1, BCAR3, RBM25, FBXO42, SP100, EPB41L1, CWF19L2, WDR55, NGEF, RGPD3, CASKIN2, DDX51, FAM177A1, HMGCS1, MIA3, HDAC2, SON, SLX4, MCM4, SEC31A, DSN1, RAVER1, IRS2, TBC1D2, AFDN, ADRM1, ZNF142, NHERF1, NUP214, NOC2L, RPL14, HAUS6, ZNF444, SNTB1, MASTL, HNRNPU, MEPCE, MYL12A, SELENOS, NCOR1, TOX4, TPR, TEPSIN, MGA, EEPD1, PTS, CPEB2, MELK, TENM3, SMARCAD1, HMGA1, SNRPC, DOCK5, UIMC1, EAF1, WDR62, RBM10, PLEKHG3, TFRC, SF1, NGDN, PPP1R2, TRIM25, NAA30, EPS15L1, LMNA, LARP4B, ERRFI1, AHNAK, GZF1, CHMP7, CDC20, ARAF, TANK, PABIR1, CBY1, YY1, SRRM2, PARVA, COBLL1, ARHGEF26, HDAC7, RAB11FIP5, XRCC1, TFEB, PYGB, MAP3K3, PCBP2, PDLIM5, VDAC1, FXR2, PRKD1, BAIAP2L1, FOXO3, CSRP1, SHANK2, GFPT1, TMX1, YEATS2, KPNA6, BMS1, BCKDHA, VIM, TVP23C, ZHX3, TBC1D30, TOR4A, CCDC43, WDR70, MAZ, CDC37, YBX1, AQP5, PTPN1, DOCK9, DCAF8, NAP1L4, DDX3X, SYNE1, PTPN12, LRBA, SRSF9, PGAM1, ZMYM4, NOTCH2, TMEM40, LAD1, PSD3, PRPF31, MYO9A, ZFPM1, KIAA0930, STX4, MPHOSPH6, AJUBA, MAP7, RPP30, PNKP, TJP3, DAG1, CLDN3, BCL6, ALKBH5, TANC2, VAT1, VIRMA, TBC1D1, PARN, SMG6, MME, GSE1, ILKAP, PSRC1, SGTA, STK11IP, BICD2, NOP2, TNS3, SLC7A5, STIL, TAF1C, KMT2D, PKP2, FRA10AC1, SLC12A7, ABL1, PROM2, CAV2, PPIP5K1, ZNF316, MET, RRM2, PROSER2, SPEN, MECOM, CDH11, PAGR1, RAB3GAP1, ZNF326, H1-5, DLG1, SCAMP3, PLK1, MAP3K9, VDAC2, ABL2, PI4K2A, CIT, WDR59, NDRG3, IPO5, TAB3, MAP3K7, PLCD3, EDC4, ING5, LYSMD1, DLG5, PCF11, KHNYN, CCDC9, ASPM, HMGB1, RPLP0, NCAPG, ENTR1, RPRD2, GPN1, ESYT2, SUGP1, PATL1, RLF, MAP4, BIN1, PHC3, CLIP2, ARFGAP2, CCDC28B, RPS6KA4, REEP4, SMTN, CDC25B, DPYSL2, GRAMD4, ULK1, ISCU, TTC7A, WIZ, GTF3C1, GORASP1, EIF2B3, RRAS2, YJU2, NUP50, EEF1D, PPIP5K2, PRKAB1, KAT6A, TRIM28, CLNS1A, KCTD12, PCDH7, FARP1, CDC42EP4, EPS8L2, SHC1, CDK11B, PAK1, AMPD2, TK1, DDX10, PPIG, ASAP2, PKN1, FNBP4, GTF2I, PRKDC, EFR3A, DNM1, EIF2S2, NRF1, TRPM7, SLC39A6, AP3D1, GTF3C3, HOOK1, TRIT1, SPTAN1, PTOV1, TOM1L1, NDE1, RSL1D1, NUSAP1, IMPDH2, HSP90AA1, CDC42BPG, NOB1, MPRIP, RTN3, IRS1, PACSIN2, GOLGA5, CEBPZ, EZR, KDM1A, ZNF217, MTCL1, FERMT2, PALB2, STK32C, KANK2, FNBP1L, SEC14L1, TCEAL3, VAMP3, ABCF1, DBNL, SLC30A1, RPS6KB1, BAZ2A, NUCKS1, ARHGAP17, PRKAR2A, DEPDC5, MAP3K2, CARS1, SRSF3, MICALL2, IQGAP1, SPATA13, CGN, LSM11, DCAF10, RPL5, SZRD1, BRMS1L, HIVEP2, PTK2B, ATXN2, RNF34, ANP32A, DAXX, HDLBP, MAP1B, DYNC1I2, FHOD1, RRP8, MYO1E, CBX3, SRPK1, ZFR, PRRC2A, CBFB, GNL1, CEP152, U2AF2, TRIM37, CCDC97, ZC2HC1A, ATP2B1, RMDN3, CHD9, PHIP, PPHLN1, ARL6IP4, DHX38, LPP, GRK2, LUC7L, KNL1, GLIS3, KIFC1, FLNB, MARK1, FOXP2, ZFX, THOC2, LARP1, PCYT1A, KIDINS220, MPLKIP, EIF4EBP1, SIK3, GBF1, TNPO2, MARK3, VPS51, MTA2, PDS5B, PTPN23, MYO6, ADSL, LIG3, SCNM1, EEF2K, THUMPD1, WDR77, IKZF2, ZNF592, NPM1, MRE11, PTTG1IP, DDX42, BNIP2, SNIP1, EIF2AK3, INTS10, RFX2, EIPR1, ATXN7L3, PAK6, NEB, KDM2B, NUFIP2, CDC5L, PARD3B, FOSL2, PLEC, PUM1, HNRNPC, PKP3, TARS1, TPX2, DST, SRFBP1, RBMXL1, JUNB, CTNNB1, OXSR1, RBM39, PCGF6, SRSF2, SSR1, TCF3, PGK1, ARFGEF2, CTNND1, RPUSD2, ZNF462, PRR12, KCTD8, ATXN1, SMN1, CDC26, SAP30, F11R, SEC16A, CAPZA1, AFF1, RPL31, CARMIL2, ARFGAP3, MAP3K1, TMEM87A, EBAG9, CRACDL, TRIM56, PHF23, MTMR2, RFC1, REPS2, VRK3, FYN, TBC1D9B, CBX4, CLCC1, CEP131, MST1R, STOML2, BRD2, ATP13A3, CNKSR2, GPATCH8, UBE2O, PI4KB, MYBBP1A, RRP1B, PAGE5, RAB11FIP1, RANGAP1, MTSS2, TCEAL4, NANS, TTF2, EXPH5, PPP1R12A, NIFK, GTPBP4, RASEF, NEDD4L, MTMR14, TASOR, ADAM9, DBNDD1, PSMF1, DTD1, PDLIM4, PPP1R12C, GAPDH, MBD3, KMT2C, GAPVD1, RTN4, CEP135, CDCA2, FCHO2, KTN1, UNC13D, MPHOSPH10, PLEKHG4, ATN1, MIDEAS, GPATCH2, LRRFIP1, U2SURP, PPIL4, GPBP1, PTK2, H2AC20, LGALS1, PLEKHA7, TACC3, CEP170, NOL9, IKBKB, KIF18B, ADRA1B, CASP7, ZMYM2, AAGAB, FLCN, UBE4B, RBM23, AGFG1, SSRP1, CELSR1, FKBP3, ANKRD34A, PLEKHA2, NXF1, TPD52L2, URI1, FTSJ3, FBXW9, FOXK1, PKMYT1, MTREX, UNG, MAVS, CLINT1, RAPGEF6, REPS1, ZYX, RBM34, PLEKHA3, ELOA, NFIA, KSR1, KLC1, HID1, ATRIP, SMG7, CEP192, SPAG9, MVD, PRPF38A, CTTNBP2NL, GAGE12F, CTR9, RIC8A, USP8, G3BP1, EIF2AK4, TP53BP2, KIF5B, CCDC120, GATAD2B, TOP1, BLTP1, PDHA1, NUMA1, CDC42BPB, SLC25A46, CEP112, SAFB2, PPP6R1, C19orf33, TPI1, RECQL4, BBX, SH3RF1, AKAP17A, BOD1L1, MORC2, HDAC4, RERE, ANKRD17, ARAP1, JUP, TMX2, PABPN1, RIOK2, SFPQ, USF1, TNS4, MISP, MPST, STK39, SUV39H1, PHF3, PXN, CLASP1, DAPK1, HSPH1, PDS5A, RPRD1A, BASP1, PPP2R3A, PKP4, ZC3H4, AXIN1, PARD3, UBTF, EHMT2, LIMCH1, SAC3D1, UFD1, HRH1, APPL1, EPPK1, SH3BP5L, POLR3E, NFKB1, ADAR, RPL4, ORC6, KIRREL2, TRMT1L, TOMM70, RSRC2, SMARCA5, PRKRA, ANKS1A, EXOC7, PPAN-P2RY11, MYH9, WIPI2, LMNB2, PTRH2, CIAPIN1, CACNA1H, RPTOR, BCL9L, RAD18, HSPA8, PRKACA, PCBP1, NUP88, CHMP2B, PSAT1, TCOF1, PRC1, PPP6R2, SERBP1, MIOS, SPTBN1, MAST2, VAMP4, RBL1, TAGLN2, PAXBP1, SRRM1, LRRC41, RANBP3, DAPP1, RECQL5, DDX21, MARCKS, KHDRBS1, APC, ETV6, EIF3F, PLEKHA6, RHPN2, IREB2, MPHOSPH8, DENR, RAF1, SCAF1, HSPD1, PCDH1, RNF20, DOCK10, FAM76B, PI4K2B, ACIN1, CIZ1, SIPA1, NHSL3, SAP30BP, OSBPL11, VPS13D, PARG, RBM7, CYSRT1, TMPO, GOLGA4, PODXL2, CHAF1A, DNAJC5, ELAVL1, PHF2, RING1, PPP1R14B, PRRC2B, IRF6, TTLL12, MAN2A2, CXADR, RBM5, TAF12, CC2D1A, MARF1, SGO1, RNPC3, LIG1, AP3B1, MAPK14, PPP1R37, SYNRG, MAST3, UHRF2, SGPP1, CTDSPL2, REXO4, SPTBN2, MSH6, CYTH2, ZC3HC1, N4BP1, MCMBP, MICAL3, MCRIP2, NEXN, YY1AP1, FBL, SFSWAP, DBR1, MINK1, ARPC5L, PRRC2C, EDF1, MBD1, AAAS, CDK16, PPP4R2, PRPF40A, HTATSF1, NIPBL, YJU2B, CARHSP1, BAG6, SHROOM1, LCP1, RALY, PRKAR2B, H1-2, LRATD2, SUPT5H, PEBP1, CHEK1, PAK2, EML3, FKBP15, TLE3, OSBPL10, PHLDB2, DGCR8, WDR46, ARHGEF35, JCAD, UNC93B1, EIF2A, PLEKHA5, LIMA1, CBL, TRIP12, STEAP3, CCZ1, HAUS7, LARP7, RBM33, ESF1, MMACHC, PALLD, MICALL1, DSC2, TFIP11, VGLL4, TRAF4, EVA1A, HNRNPUL2, TXLNG, RAD51AP1, FTH1, UBR4, MYSM1, HNRNPL, MLF2, SLTM, BNIP3L, PAK4, PPP2R5E, CCDC12, SLC4A2, MARCKSL1, KMT2B, WAC, LRWD1, HNRNPH2, ZC3HAV1, EPB41, STK17A, SLFN13, PDCD5, RUNX1, MIIP, MIB2, NSUN2, MTFR1, UBAP2, MEF2D, CAMSAP3, CHMP3, FAM13A, BLTP3A, BAZ1B, PBRM1, TLK2, RTF1, GAB1, DNTTIP2, PDE4D, AREL1, STAT3, ASF1B, CDYL, ZFYVE19, MDC1, EVPL, HNRNPA2B1, DCLK1, BAD, MSL3B, ACLY, ATXN2L, RPL18, KRT18, MRTFB, BAZ1A, PALMD, GDAP1, MAPK1IP1L, STIM1, ZNF638, PSMD1, BYSL, KIF1B, RNMT, LYSMD2, USP50, ZNF800, SYNJ1, ESYT1, HDGFL2, ACTL6A, RRP15, GPRIN1, EHBP1, GRB7, CRTC3, SCEL, FNBP1, GIT1, ANXA1, ATG16L1, CAST, PITPNM3, ERCC6L, DNM1L, INF2, HMGA2, SKP1, RRBP1, CHFR, RANBP2, CD2AP, STMN1, EPN3, PURB, ANKRD27, TOMM34, MAP4K5, DHX9, CGNL1, KIF4A, SIK2, RALGAPA1, MLPH, TTN, RPLP2, EEF1G, MACC1, NOP56, PRKCI, STK10, EIF4A3, ANKZF1, CAV1, SRSF10, SHARPIN, CMTR1, PPP4R3A, SYAP1, PA2G4, CCNY, TRIM2, TASOR2, STRN3, RB1CC1, ABLIM3, COPB2, TMEM201, WDR4, DPM1, PPA2, EVI2B, HERC1, ZC3H18, TOR1AIP2, DCP1A, TANC1, FLNA, COG4, CTNNA2, RPS6KA1, PPP6R3, RPRD1B, ZBTB17, SRSF11, SORT1, NEDD1, PNPLA2, HNRNPLL, ATP2B4, ANK2, ZNF574, SUZ12, ACACA, LARP1B, MZT2B, ELF1, ZRSR2, WRNIP1, RIPK1, THRAP3, ESCO2, ABLIM1, TSC1, LEMD3, USP10, TMEM131, TJP1, EIF5B, ARHGAP39, ARHGAP45, HABP4, GON4L, SRGAP1, CCDC93, RAMAC, NELFE, HECTD1, FOSL1, RBM12B, DDX17, SNX3, OSBP, MEX3A, APBB2, ARID1B, ORC1, CIC, PIMREG, FBXL19, EPS8L1, SRSF6, SIRT1, PDLIM7, CLK1, CRYBG2, FOXA1, EFHD2, PALM2AKAP2, SH3GL1, CTTN, ZNF609, ELL, KIAA1143, RPS3A, SVIL, ABI2, KLF16, WIPF2, SET, CALD1, SSH3, HSPB1, ADAM8, VCL, LIN54, TRIP6, FNTB, FXR1, MCM3, PITPNB, CLASP2, SENP3, MAGI3, SH2D3A, RBM17, SP110, DCBLD1, CKAP2, GAGE6, SH3PXD2B, STX1A, PGM2, UBR5, ARHGEF5, CASP4, ARHGAP11A, ARFGEF1, RALGPS2, PHLDB1, FASN, PPFIBP1, RBM15, RAPH1, NCBP1, CAMLG, ANKRD13D, OFD1, PRKAR1A, FARP2, AAK1, PTK7, OTUD7B, LMNB1, ENDOV, MED1, NCK1, PML, PRKD2, CASC3, PHF8, EPB41L5, MTA1, DYNC1LI2, MCM2, SPIRE1, PI4KA, KIF23, TUBA1C, PDLIM2, PTGES3, CDK17, TUSC2, UBAP2L, KAT6B, PITPNM1, ACTR8, HNRNPH1, NUP153, PPP1CB, PDXDC1, TERF2IP, SP3, LRRC1, GAS2L1, NCOR2, ADD3, ANKLE2, KDM5C, NEDD4, KIF15, GTF2F1, EIF4E, PGRMC1, EPB41L4B, RIOX1, RBMX2, MYEF2, CLK3, AKTIP, ARVCF, DIS3L2, ANXA2, TTC4, HNRNPM, DDX5, PAFAH1B2, NCAPH2, SLC9B2, NSUN5, SQSTM1, SSH2, ILF3, BUD13, RICTOR, PLEKHG5, MAT2B, DDX46, EIF4H, NCAPH, GTPBP1, GIGYF2, TFDP1, SCFD1, MIS18BP1, WNK1, TRIM33, MEAK7, SLC12A2, HASPIN, DDX41, MECP2, PRPSAP2, API5, RPAIN, DNAJC8, PHACTR4, FIP1L1, NUP188, ZNF608, LEO1, STUB1, NOP58, NHS, BPTF, RBFOX2, LMO7, ATAD1, ELAC2, EGFR, PDLIM1, EML4, SH3BP1, DYNC1LI1, RPLP1, KRR1, PDPK1, RPS27, GSS, ZDHHC5, MAF1, GIGYF1, TRIM24, VCP, NSFL1C, SIN3A, ARGLU1, SKP2, BAP1, JPT1, PPP1R21, SKA3, PRCC, NKTR, AFAP1, RBBP5, CANX, MOB1B, KIF11, NFATC2IP, PEA15, ATAT1, SLC9A1, RAI14, ZZZ3, EIF3B, ERBIN, POGZ, PUM2, DFFA, MAP3K20, NUP160, LARP4, TNIK, SYNJ2, KPNA2, POLA1, LEMD2, DSG2, PRKAA1, REEP3, ENAH, ARHGAP27, CARD14, TJP2, RIN1, CAP2, ZNF318, TEX2, MAP4K4, PRMT6, BET1L, MAP7D3, MAPK6, CLTC, POLR1F, PAG1, DIP2B, TRIM47, CDCA3, TRPS1, PHRF1, ZNF395, NAV2, EIF4EBP2, TUBB4B, NES, NIBAN2, CBX8, TP53I11, BCR, SLIRP, TOPORS, EIF4ENIF1, CNKSR3, TCEA1, HERC2, CCDC25, EHD2, NUP107, AKAP11, RPS3, CLSPN, SPATS2L, ACBD5, SMARCC2, DDX54, HP1BP3, TRIP11, PANK2, SUPT6H, N4BP2, IL1RAP, PPFIA3, SNX12, DIDO1, NELFA, SNRNP70, FAM53C, IWS1, NF1, EPHA2, CNNM3, FBRSL1, KLF3, DBN1, TMF1, PRKCA, AFTPH, GPS1, EFNB2, PAPOLG, NAB2, SORBS3, BRAF, NFYA, USP16, ERC1, STRIP1, RBM8A, MAX, USP39, UVRAG, FTO, ZNF280C, SMC4, CAMK1D, FRYL, PPP1R35, MEF2A, PPP1R10, TOP2A, CD2BP2, UPF1, WDR44, MTDH, RNF31, CKS1B, TRERF1, GPHN, CARMIL1, LYN, SNW1, DOCK6, SNAPC4, PPFIA1, MSL1, RPS6, GPRC5A, SLCO4A1, DDX24, ITPRID2, PTPRU, TOM1, MYC, IFI16, ROBO1, USP43, GORASP2, ZRANB2, CENPA, ATRX, TPD52, KNOP1, CAMSAP2, CCDC6, TBC1D10B, PSIP1, RBBP6, ITGB4, CRTC2, MACF1, SMAP2, SIRT2, PLEKHN1, AKAP13, CD276, EIF2AK2, DNAJC1, SYMPK, NDRG1, NOLC1, MYO9B, ABRAXAS1, SUDS3, ZDHHC8, MAP1S, POLR1G, PHKA2, IVNS1ABP, PPP1R13L, HSP90AB1, CHML, TBC1D15, SAMD1, RNF113A, ZNHIT6, HDGF, ATP5IF1, OSBPL3, KLC2, DCAF1, EGLN1, RBM12, PAICS, CHD3, TPPP, RTEL1, ANK3, JUN, USP24, ALDOA, MCM3AP, SAP25, KIF20B, ARFIP1, HACD3, TBC1D2B, INPPL1, PACS2, ZNF512B, YLPM1, GPKOW, PGM2L1, AUP1, DOK1, FRMD6, SCAP, CHD8, AKT1S1, NFIC, ANKRD39, SCAPER, PCNP, FMNL2, SCAF4, PBK, RC3H1, BTBD10, SENP1, DAP, PRAG1, C1orf116, PATJ, CTU2, KIF21A, KANSL1, SACK1H, RBM4, KHSRP, WDR43, CDK12, PRPSAP1, KIF22, SRRT, PYGO2, NMNAT1, JUND, BCAR1, CENPC, BRD4, ARHGEF10, RPS27L, WBP11, DNMBP, LLGL2, KIAA1217, NBN, FLYWCH2, CPSF7, TTC9, YTHDC1, RCOR1, TIMELESS, MPZL1, STRN4, MAP7D2, MVB12A, CWC22, CDK1, BRF1, OTUD5, SAFB, STK26, RREB1, HNRNPA1, LASP1, CTPS1, UBL7, RBMX, ASMTL, SUN2, SKIC2, SAMHD1, NEK1, CCDC102A, PARP4, DNAJB6, KLC4, DCTPP1, SH3BP4, TFPT, CDC42EP1, SLBP, FAT1, MKI67, BAG3, LIN37, ZNRF2, LRCH4, CDR2L, MAGI1, SIPA1L1, ITSN2, DVL3, CYB5B, NUP98, ERBB2, SND1, RBPJ, ETV3, CCDC88C, OCIAD1, MITF, SSH1, LRCH1, SLC20A2, TCF20, EIF4G1, NSD2, CCNL1, DDB2, ARID1A, USP15, CSNK1E, TOR1AIP1, GPATCH1, PSMA3, UBR1, SYTL2, R3HDM1, CHD7, CSTF3, CNOT12, PDAP1, DENND5A, SMARCA4, LUZP1, BRF2, CDC42EP3, ARFGAP1, TLN1, IRF2BP1, MAP2K4, IER3, RB1, DCP2, HMMR, CHD4, CCNK, MVP, PELP1, TNFAIP2, PACSIN3, DKC1, PRKCE, ARHGEF4, DENND1A, PLCG1, MAP3K11, UCK1, LIMK1, NRDC, ITPR3, TSC22D4, USP36, MIEF1, NCOA2, CLIP1, NMD3, PPL, TBC1D24, HMG20A, RPS6KA3, SHB, DDX39A, RSBN1L, SF3A3, SH3BP2, CAMKK2, KIF20A, SLC4A1AP, DCTN2, SRCAP, USP42, ATAD2B, CHCHD3, ABI1, H1-10, MAP2K1, ZC3H14, RCC1, NONO, ARID4B, RASAL2, ZNF507, MYLK, HDAC1, THOC1, CAMSAP1, GCOM1, SH2D4A, CDK2, LRRC8A, SGO2, KIF13B, BCLAF1, CDH3, AFF4, MTMR3, ZMYND8, SF3B2, MIA2, CHTF18, DROSHA, NHERF2, MOV10, ORC2, TTC33, CRIP2, AEBP2, LDLRAP1, ZBTB21, GRHL2, NSL1, CAVIN2, PPP1R16A, EPN2, SUMO1, AKIRIN1, RBM6, SHROOM3, CHAMP1, ZFP36L1, SZT2, SPAG1, SIPA1L3, DNTTIP1, TICRR, DDX1, RAI1, RAP1GAP, SNX1, CCNYL1, UNK, KMT2A, HOPX, YBX3, SACK1B, GSK3B, RIPOR1, H1-4, WDHD1, AHNAK2, WAPL, ALS2, EDC3, EFTUD2, PRPF3, WDR75, CHD1, G3BP2, METTL3, SAPCD2, RAB12, NCAPD2, PFKFB2, OVOL2, HCFC1, YAP1, TXLNA, GPR39, PGM1, STX18, CFL1, ADNP, CALU, MAP2K2, GATAD2A, KALRN, TBC1D22A, WWP2, DHX16, AGTPBP1, ZNF106, DOT1L, TEP1, XRN2, EIF4G2, SURF6, ZNF687, ZNF644, ARRB1, PPP1R3D, ARHGEF2, STK24, DMXL2, RBL2, H2AC14, KHDC4, RBM15B, EIF4G3, SEC61B, IGF2R, ATAD2, BRCA1, ARHGDIA, CDK13, CTNNA1, SURF2, ERCC5, CDC25C, VAV2, HLA-A, HMGN1, NOS1AP, TUBA1B, PTMA, VIPAS39, FOXK2, SLC4A7, ARHGEF18, CNOT4, CASK, PPP2R5D, SF3B1, CD274, HJURP, DNAJC21, PHF14, USP1, ATP2A2, PPP1R14A, XPC, NUCLEOLIN, CCDC86, DENND4A, ADD1, DENND4C, DSP, PRP4K, TRIOBP, CAMK2D, PACRGL, PIAS1, RUNX2, FZD6, STRN, OGFR, SDAD1, OSBPL5, HTT, MBP, FGF13, DOCK7, AHCTF1, ABR, MAP9, WRAP53
Column: 41467_2026_68999_MOESM4_ESM.xlsx-Figure_S4a-Unnamed_1

Paper: PMC12864978
